Gene lists read by software from the paper's tables and supplementary files (Rummagene). Names were converted to human gene symbols, whatever the organism studied; row order is not kept.

Genes (17): PDPR, HERC2, ZMIZ1, CELF4, MYC, ESRP1, RNF113B, MST1, MBNL3, HABP4, GAPDH, RBM11, CELF2, CELF5, RBMXL3, KHDRBS3, SCART1
Column: 41375_2024_2509_MOESM1_ESM.docx-0-Gene_expression

Genes (35): MKI67, IVD, WSB1, YAF2, ANKRD36, PRMT2, WDR6, DNAJC2, CPXM1, IFRD2, LSG1, PNISR, MTERF4, PIGF, GALK2, NDUFAF5, RABGGTB, DVL3, FLAD1, GLT8D1, MIIP, RC3H2, POLR2J3, NKG7, OPN3, ZNG1E, WDR33, CIRBP, PTS, INTS11, LRIF1, SHARPIN, TSTD1, RPL8, TMED5
Column: 41375_2024_2509_MOESM1_ESM.docx-3-Gene

Paper: PMC11879851
